Gene lists read by software from the paper's tables and supplementary files (Rummagene). Names were converted to human gene symbols, whatever the organism studied; row order is not kept.

Genes (6): C3 C7 C2 C5 C4A C6
Column: RA-010-D0RA03236K.nxml--Unnamed_0
Caption: the Os–N coordination bond lengths in poly(OsL)2+ are 2.020 and 2.059 Å (R-factor; 1.0%, **Table 1**)  Coordination bond lengths around the Os ion in poly(OsL)2+N1N2C1C2C3C4C5C6C7C8

Paper: PMC9055175
